Paper: PMC11657045 (part 4 of 4)
Gene lists read by software from the paper's tables and supplementary files (Rummagene). Names were converted to human gene symbols, whatever the organism studied; row order is not kept.

Column: ALL-79-3448-s004.xlsx-T11_RPrePPi_NRPrePPI-Unnamed_9
Genes (28): ARL1, ATP5MF, ATP6V1D, CFB, COL6A5, DHRS1, EIF3F, GDI1, GLUL, HK3, HM13, ID1, ITPKC, LARS1, LZTS3, NDUFS7, NHERF2, NLRP2, PCBP2, PCCB, PPME1, RAB13, TNPO1, TPRG1, TRRAP, UBE2N, UQCRB, YBX3

Column: ALL-79-3448-s004.xlsx-T12_DEG_RPrePPI_NRPRe_PPi-Table_12_TOP_100_expressed_genes_in_NR-PrePPI_vs_R-PrePPI
Genes (101): ABCD1, ABCE1, AP1S3, ARHGEF10, ATE1, ATP13A3, AVIL, BPNT2, CALCOCO1, CARNMT1, CCDC28A, CFAP97, CHORDC1, CHUK, CIST1, CPSF2, DDX21, DLAT, EFNB2, EIF1AX, EIF4E, ELMOD3, ENOPH1, ERCC4, ETV6, EXD3, FAM120A, FAM91A1, GAA, GATD1, GNPNAT1, GOLIM4, GPR157, HCN3, HOMER1, HSD17B12, HSPA13, ID1, IP6K2, IPO11, KALRN, KDM1B, KLF12, KPNA3, KYAT1, LMBR1, LRRC8B, MARS2, MICAL2, MIS12, MPZL2, MTMR2, NAF1, NGFR, NMD3, NTPCR, NUDCD1, NUP58, NUS1, ODC1, OXER1, PALLD, PDE12, PIGW, PNPLA2, PNPLA8, PUS7, RAB22A, RTN4, SACK1B, SCX, SEH1L, SH2B1, SH3GLB2, SLC12A2, SLC19A2, SLC25A32, SLC52A1, SNCG, TERF2, TMEM181, TNNI2, TRIM37, TRNT1, TRPV1, TSLIG3A, TTPAL, TXLNG, UBA2, UBQLN1, URI1, WDR36, WHAMM, XK, YWHAZ, ZBTB24, ZDHHC11, ZMPSTE24, ZNF3, ZNF563, ZNHIT6

Column: ALL-79-3448-s004.xlsx-T12_DEG_RPrePPI_NRPRe_PPi-Unnamed_1
Genes (99): ABCD1, ABCE1, AP1S3, ARHGEF10, ATE1, ATP13A3, AVIL, BPNT2, CALCOCO1, CARNMT1, CCDC28A, CFAP97, CHORDC1, CHUK, CPSF2, DDX21, DLAT, EFNB2, EIF1AX, EIF4E, ELMOD3, ENOPH1, ERCC4, ETV6, EXD3, FAM120A, FAM91A1, GAA, GATD1, GNPNAT1, GOLIM4, GPR157, HCN3, HOMER1, HSD17B12, HSPA13, IP6K2, IPO11, KALRN, KDM1B, KLF12, KPNA3, KYAT1, LMBR1, LRRC8B, MARS2, MICAL2, MIS12, MPZL2, MTMR2, NAF1, NGFR, NMD3, NTPCR, NUDCD1, NUP58, NUS1, ODC1, OXER1, PALLD, PDE12, PIGW, PNPLA2, PNPLA8, PUS7, RAB22A, RTN4, SACK1B, SCX, SEH1L, SH2B1, SH3GLB2, SLC12A2, SLC19A2, SLC25A32, SLC52A1, SNCG, TERF2, TMEM181, TNNI2, TRIM37, TRNT1, TRPV1, TSLIG3A, TTPAL, TXLNG, UBA2, UBQLN1, URI1, WDR36, WHAMM, XK, YWHAZ, ZBTB24, ZDHHC11, ZMPSTE24, ZNF3, ZNF563, ZNHIT6
